Paper: PMC7473136
Source: Rummagene, which extracts columns of genes from supplementary tables. Genes are given as human symbols even where the study used another organism, and not in the table's order.

Column: TEMI_9_1778429.nxml--Neighbors
Caption: of action by these lncRNAs in the context of IAV infection are summarized in **Table 1**  Roles of lncRNAs in modulating IAV infectionDYNLL1UnknownMxALSM3ZC3H7AMIR155HGTANKFRMD8ISG20BAHCC1PKN2TCAIM,ZNF445ACOD1ACTR3
Genes (11): ACOD1, ACTR3, BAHCC1, DYNLL1, FRMD8, ISG20, LSM3, MX1, PKN2, TANK, ZC3H7A
